Paper: PMC6667449
Gene lists read by software from the paper's tables and supplementary files (Rummagene). Names were converted to human gene symbols, whatever the organism studied; row order is not kept.

Column: 41598_2019_Article_46265.nxml--aGPCR
Caption: protein. For example, numerical variability of defined N-terminal domains such as EGF domains in EMR**2**  Putative receptor variants derived from mouse aGPCR transcriptsADGRL1ADGRL2ADGRL3ADGRL4ADGRE1ADGRE4ADGRE5ADGRA2ADGRA3ADGRC1ADGRC2ADGRD1ADGRF5ADGRB3ADGRG1ADGRG2ADGRG3ADGRG6of all aGPCRs
Genes (17): ADGRL1, ADGRB3, ADGRD1, ADGRL3, CELSR1, ADGRF5, ADGRG6, ADGRA3, ADGRL4, ADGRL2, ADGRE1, ADGRA2, CELSR2, ADGRG1, ADGRG3, ADGRG2, ADGRE5
